Paper: PMC11193202 (part 2 of 2)
Source: Rummagene, which extracts columns of genes from supplementary tables. Genes are given as human symbols even where the study used another organism, and not in the table's order.

Column: 13195_2024_1492_MOESM13_ESM.xlsx-PHG_F_AD_vs_CT_MSBB-2000-2023_QIAGEN_All_rights_reserved
Genes (1147): EHD1 PTEN CALCR IMMT CNR1 STX18 PIM2 OSM PRNP NFAT5 IL1A CTNNB1 CDKN1B USP19 OTX2 CST5 ITGA5 SNX6 RYR1 LAMTOR5 IFNAR2 RAB4A PAK2 NPFF IGF2BP1 PBX3 ELAVL1 MAP2K1 SOX1 CHI3L1 TLR4 MAP2K4 VHL CHMP2B YARS2 PRL PTGES3 RPL10 GPX1 LMX1A FOS GFAP IGF1R UBR1 NEDD4 ONECUT1 GH2 SLC22A5 GABRG2 INPP4B OXT C1QA ERG HOMER2 KRT19 IFNAR1 ASPM BLM CXCL12 CEBPB ST8SIA2 CD14 MYC LOXL2 TREX1 HNRNPK NONO BMP2 NSF EGR1 CLPB PIM1 STAT5A CDK9 PHF21A NFIC RFXAP NDRG4 PDPK1 NRAS ULK4 MACROH2A1 LMNA NPC1 GAST IL4R EIF6 ELOVL3 TIMP3 ETV6 SLC30A5 C9orf72 IFI16 ESRRG BTNL2 POU4F1 SFTPA1 GNAS AP3B1 ATM ETV5 CNOT6 NFU1 MBIP KLF6 PRDM1 SPIB TGFB1I1 AHI1 RPSA DRP2 GLI2 PIWIL4 SCGN CDKN1A FLT1 SCGB3A2 XDH CD276 GLIS2 TLR3 DDR2 MECP2 PNPT1 DICER1 SMAD7 YTHDF2 LDB1 PKNOX2 MLXIP ATXN1 DIAPH1 CR1L LDHB IL27 ESR1 NTF3 CAPN6 VGLL3 IL2 BCL11A IHH PRMT1 CD38 MAX NEUROG1 ETV7 TCOF1 SVIL CEACAM1 GPR174 SPRY2 ADAM10 TIMP4 MNX1 ACLY AGTRAP CD9 CSF1R BIRC3 NR3C1 ADAM15 SSTR3 DDX5 SPTBN1 ABCB6 HIC1 TGFB1 ECM1 LEF1 KCNJ2 CYSLTR1 TNF TAGLN3 PTP4A1 PIAS1 FOXP3 PPM1D F7 STX3 GFI1 C5 CYP19A1 TRIM54 HADH LHX1 SBDS IL15 CCR2 OTUB1 PLA2R1 RRP15 MED1 CREB1 BCL2L1 ANGPT1 CD209 RAMP3 GBX2 PARP9 TRAF3IP2 MUC16 DCN LAMP2 BACH1 SLC30A3 GDNF TCF7L2 HDAC1 KLHL40 EFNA2 PFDN6 PIP5K1A NDUFA13 NFATC2 GLB1 PRRX1 CITED2 RELA NUPR1 SSTR2 TGFA NR3C2 USP46 RPA1 TNFSF13B TLE3 NEUROG2 MTF2 PPP5C CAB39L IL5 MITF SMARCA5 KDM1A ITGAV GCK FBN1 CHD8 LYN RTN4 PTF1A MEIS1 ALCAM BRAP SMC1B HDAC4 STUB1 CNTF NSD2 HEY1 TGM2 WNT5A NOTCH3 FOXL2 ELK1 BRD4 SERPINE1 FABP3 RAPGEF1 FAS JAK1 E2F1 ZNF768 ACOX1 TPPP3 PLN STARD5 LAMA4 APP MASTL HOXA9 HK2 SYK NGEF TSC1 SYT11 RANBP9 ECSIT MAPK1 HYAL1 QKI HRAS IKBKG THPO TRAP1 EDN1 LMO2 STK11 RNF31 ADAM17 LIN28B TWIST1 IFIH1 MBOAT7 TGFBR2 HOXB13 MYL2 MDM4 UBE2V1 AIMP2 CADM4 AIM2 MCU SEMA7A KAT5 RBM20 TSHZ3 CCL11 VCAN EBI3 SLITRK5 ZC3H12A DLX1 PLAG1 IKZF1 CTSG BNIP3L CTBP1 ENO1 BMP7 TP63 WWTR1 CSF3 NGF ADAMTS5 NPM1 IL17A GNB1 PKD1 SPP1 IL6 MYD88 SPARC NGFR RNASEH2B NFYB CREB3L3 TYROBP BAZ2A NPR1 WNT5B KSR1 RET MGA STAG3 ITPR2 FGF2 TAFAZZIN HNRNPA2B1 RAI14 ETS1 ID2 CDK19 SMARCA4 TNFAIP2 DPH5 SOX10 MRGPRX3 SORL1 UHRF2 HIF1A F3 CD274 ASCL1 CDC7 CHUK SALL4 HBEGF GH1 SOX9 MTM1 BPIFB1 EDNRA KDM3B RNF181 AR NDRG1 FMR1 HNF4A STAT3 LIMS1 RAC2 LONP1 PPARGC1A BHLHE40 TLN1 MMP12 RBBP5 CLN3 BCL2 EPN3 WT1 PRKCD CCND1 PGR RCHY1 IPO9 MMP1 PIAS2 PRDM16 CIP2A RPS6 ITGA11 TCF4 RANBP3L ATF4 STK24 RBCK1 ITGA6 POGLUT2 LRRFIP2 AZGP1 PRMT5 IREB2 DYSF PPP1R1B RETNLB CBX5 FIGLA GNL3 TLR7 PLA2G6 DDIT3 SCN1A PAX7 RAD51 SPI1 CLPP MYCL TFEB IFRD1 TCF20 SAMHD1 CEBPD MAGI1 F2 IRF5 CLU SP3 PTPN6 EFNA1 PAF1 TP53 TEAD4 FMN2 GAL3ST1 NRF1 OGT HEMK2 DLC1 CDKN2A CLIC4 IRF2 DNMT3B AMH NLRC5 BMP10 RC3H2 STAG2 CCNG1 GRIN3A ETV3 AGO3 ANGPT2 RAD51C NPC1L1 CCN5 HDAC3 ANKRD1 ROR1 SP110 TCF3 MBTD1 CLEC10A FSCN1 IGSF11 HSP90AA1 HIVEP1 SOX4 TLN2 ARID1A S1PR4 SFN CCBE1 SMO NAMPT CASP1 ZNF652 ERBB3 CHIT1 SMCHD1 GAD1 HDAC8 CDK6 CPT1B ZBED2 MUC1 HMG20A PSMB9 CCL5 HMGA1 SOX2 PRAME SNAI1 MBD3 PCBP2 MAPK14 TPPP2 FGF8 NANOG GABRA1 UBE3A PRKAA2 FEV LIPE IFNA4 CD44 PSEN2 FLCN CCNK USP2 ESYT3 ROCK2 GRIN1 SERPINA6 EOMES NRXN1 WNT1 CSF1 CCL20 RIPK2 POLR2M PTGES MFAP5 PLK1 SDC2 EP300 PLK4 STRA8 FBXO44 NRG1 AREG SLC30A7 ALX3 NR2E1 DENR CD28 ALB AGT NCOA2 DSP CDCA2 FOXC2 UBR2 NBEAL2 FOXC1 YBX1 ZUP1 FGFR3 MBNL3 NKX2-3 TICAM1 UCHL1 LLGL2 SHC1 SMYD1 NRG2 DRD2 MAD2L1 MEF2D RARA TEAD1 NCAM1 S100A4 TSPYL5 PDLIM2 EXT1 PTPRR AHR SHANK3 CMTM3 PAX3 STK38L OVOL2 REST UBE4B GABARAPL2 SIRT1 PGAM2 BHLHA15 STAT5B TSC2 DLG4 TIMP2 DMD CTBP2 PDX1 IL1B GRIN2A FANCC MYCN JAG1 TNK1 ZC4H2 SNRPB RASSF1 UPF1 RFX3 USF1 SOX30 JUN HDAC5 MTOR IL13 DSCAML1 ERCC4 SH3BP2 CBX7 DGCR8 VCP KDM5B GNA15 RC3H1 ZNF24 IGF1 ARHGEF28 ZDHHC2 LRIG1 SRF STAT1 FOXQ1 COL18A1 ILK PF4 NR5A2 ERBB2 BDNF FFAR3 TNFRSF8 FAT1 AKT3 TRAPPC1 PDCD10 CLOCK MME SRSF6 SS18 RHOA PDGFC SPDEF FDFT1 ATP2B2 IFNA14 POU2F2 CDC20 EXOSC3 ABCB4 ITGA3 TMBIM6 SATB1 TRPS1 ZBTB18 CDH2 FKBP10 IRF9 CAMK4 CD24 CASZ1 SETDB1 FTO CPE SIX2 LACTB CBL CD40LG COLQ TOX MAP2K6 RNASEH2A SMC1A IFNB1 SMARCB1 ISG15 TNFRSF10A CDK2AP1 TAL1 ASXL2 ZBTB10 GSDMB GABARAPL1 IRF7 HGF UPF2 CGA ZNF217 RUNX3 NME1 IL22 TARDBP VEGFA E2F7 COL4A3 ITCH TERT TH AKT1 UBA1 TRAF3 MRTFB ADCY1 CREBBP ASXL1 CHRNA9 SELPLG TFEC PML GNA12 HSF2 GRM5 PAX6 SMAD4 KCNK9 KLF3 RIGI FKRP PNKD PRKAR1A ZBTB7B CCN2 ADAMTSL2 STEAP3 CX3CR1 IL21 SRPK3 COMMD1 KPNA2 OLIG2 S100A8 CADM1 SF3B4 EZH2 APOE RICTOR CA9 F2RL1 EHMT1 ETV1 PURA PRKCQ CYP46A1 SMAD3 DCLK1 BEX2 DNMT3A RBM5 MET TSPO GALNS KITLG IFNA2 EPO FAM120B DHX9 CCAR2 EGR3 IRF1 CDX1 ALDH1A2 TBX21 MYO6 CSNK2A1 TP73 PPOX PSMB11 PTK2 GAB2 HSF1 TRIM21 RILP BCOR ZBTB48 PTH IRGM PLCG1 TRIB1 SETBP1 NFKB1 RHO SHOX GNB5 MAVS PHF5A TCF7 PDCL SGK1 WNT3A SV2A ITGB8 LCMT1 SIM1 NFE2L2 ANXA7 ADRB2 ATG7 BRD7 SRC FOXA1 SOCS3 FHIT SNCA YAP1 NCOR1 STK4 USP1 USP8 LMNB1 DAG1 ARNT2 CNOT6L RB1 HAVCR1 APC AKAP13 ADAR GDF2 HOXC6 CYLD RAF1 KAT2A NR1H3 RGS4 BMP4 UBQLN2 ACKR2 CYP27B1 UBAP1 RNF5 TOR1A CHRM1 TET2 PLA2G2A PRKCG EPAS1 YTHDF1 DOCK8 CFLAR SH3GL1 HELLS RNF146 FOXO4 CYP2J2 MFSD2A TRRAP NKX2-1 ESR2 SOD1 NOTCH2 USP18 HEXIM1 GAN EGF PAK1 SMARCE1 PROCR RFXANK SMAD2 COPS5 CDK4 NOSTRIN PMP22 LSP1 MYOC IRF3 USP22 PREX1 INSR SIN3A IGF2BP2 TOB1 IKBKB CNGA2 JUNB ID3 CIC E2F3 RXFP2 PLAUR LRP1B NME3 ICMT IKZF2 USF2 DKK1 SLC2A3 TNC IGF2 SERPINF1 NRL FAM168A SCGB1A1 WBP2 AMBRA1 NDRG3 KDM5A PSEN1 FZR1 YTHDC2 GNA11 MKNK1 EIF2AK2 IFNG IRF8 SFPQ HMGXB4 HTT ACTL6A HAX1 ALKBH5 SCN1B ETS2 RCE1 STAT6 ETV4 UQCC3 KDM3A TOPBP1 BRCA1 TGFB2 IFITM3 ACAT1 ESRRA SAFB CSF2 ZNF521 KRAS SLC15A4 SENP3 RBPJ BANF1 GLI3 PRKG2 KLF11 MAP3K10 IL1RN H2BC17 FOXO3 BRAF IPMK BCL6 WWC1 NHERF1 GATA6 RAB1A HNF4G DSCAM POSTN SYVN1 TUT1 EGLN2 LIMS2 RAD21L1 MAP3K14 ADORA2A MFAP4 BRD2 F2R TFAP4 TNFSF11 RBM38 CLEC4A DYRK1B SIN3B NFKBIA FBXW7 CLEC2D SP1 USP3 GMNN PCYT1A POLR3G ACVR1C GADD45B TLX1 RPS6KA5 MBD4 GPX8 CDKN2B MAFA IRS2 TWF1 BTK PLG PIK3R1 MAPK8 EGFR DPYSL2 SENP8 SP6 MRTFA TIA1 IFNL3 RHOJ MECOM MELK VEGFB COL5A1 ID4 MBD2 BTRC STK26 RND3 GABARAP MYRF RANBP2 KMT2D DLL4 KRIT1 PARG FOSB ADGRE2 IL4 IRS1 PLD2 IL32 OGA ING1 BRD1 METTL3 PAFAH1B1 LRP1 FGFR1 AGA MTA1 NFKB2 CHD7 SASH1 YY1 PUM1 ARHGDIG ZEB1 MAOA S100A9 NR4A1 OMA1 BID AXIN1 PLK2 KMT2A SMYD3 CCND3 NOTCH1 CX3CL1 CUL4B SRSF1 PTGS2 HNRNPH1 HOXA10 NEDD9 VEGFC PRKAG3 ERBB4 EFNB1 RNF187 ATN1 MDK ANGPTL8 AQP1 UBQLN1 SIGLEC8 SMAD1 CD40 ROCK1 GLI1 IL1R1 IFNL1 CIITA MMP9 EPHB4 MGAT3 PPARGC1B RNF34 HDAC6 HOXD13 BAHCC1 THBS4 CCN1 BMI1 TLR9 FGF10 FOXO1 ADCYAP1 SOX7 TAF9 HAS2 STING1 NLRX1 CNOT7 PTN ACSL4 RAC1 NSUN6 CAV3 GLIS1 GSN MAP2K7 STAT4 GRK5 SUZ12 JAK2 ITGB1 SPRY1 SF3B1 MAPT PRKAA1 FN1 PDK1 CD5 ZFP36L2 PENK ABL1 SUCNR1 GRN KLF15 GATA1 GSTO1 SOD2 TRIM24 SAMSN1 MAPK3 PPP3CA CAV1 SOCS1 RUNX1 IRF4 TLX3 GAPDH TGFB3 ATF1 SF3A3 EGR2 UCP1 HRG FST TFRC SAFB2 RASSF6

Column: 13195_2024_1492_MOESM13_ESM.xlsx-PHG_M_AD_vs_CT_MSBB-2000-2023_QIAGEN_All_rights_reserved
Genes (1725): GATA2 FLCN PTPRE IKBKG HSPG2 IFNL3 TLX1 TOR1A EGR3 FOXA2 INS PTPN3 PSEN1 BMPR2 TWIST2 ADA OGA PFKFB3 ACVR1C IL22 BRD7 USF1 HAVCR1 IDH1 ZNRF3 RUVBL2 PDLIM2 CASP4 FLNA CBL AR NFE2L2 CHRNA9 DICER1 TSC1 RFXAP EIF6 GRM5 KRIT1 RPS7 IKZF1 SRSF3 TREM1 TLR3 IL2 IL12A TP53INP1 GLIS1 GPX1 CEACAM1 PKD1 HLA-G USP22 IRF3 NF2 PIK3R2 IRS1 ERBB3 NONO DKK2 GLIS2 FOXL2 SNIP1 PTGS2 ZBTB18 TOP1MT FBXL16 KPNA2 KDM1A CTNNB1 SETBP1 TNFSF13B SV2A PXDN TCL1A ACTL6A KLF2 RNF181 TSC2 MME PAX7 KDM5A BCAT1 RBCK1 NEK2 PECAM1 PFDN2 LRRFIP2 DGAT2 RBM5 NEU1 ETV5 TWIST1 SERPINA6 BTRC FGF9 MMP12 RET FFAR3 PREX1 NOD1 VPS26A ADGRE2 SLC39A4 TRIM28 ALOX5 LMNB1 ADAMTS18 PSME3 IL38 ZC3H11A HOXA9 PINK1 NEUROG2 PITX2 G3BP1 OLFM2 NPC1 IFNA4 HES3 TEAD2 ACSL4 API5 NFIC YAP1 HMOX1 KCNMA1 FOSB RND3 TSPO GH1 FZD7 BMPER PPDPF CIP2A IL7R NFKBIA GPBAR1 NDUFA13 H2BC17 FOXP3 CAVIN1 XIAP GNAI2 PRMT5 NCF2 FGF3 TXN PDGFC KLF3 GATA3 TGFB1I1 NR1H4 TICAM1 EGR1 SRD5A2 COL1A2 CCNK AIM2 HYAL1 HAVCR2 IRF1 CDK9 GDF2 PPM1D CSF3 RGS4 SLC9A1 CD40 SMARCD3 POSTN MAP4K4 SPI1 PCDH10 TXNIP NPR1 NDRG1 KLHL40 TARDBP ALX3 NMNAT1 SRC CCDC12 UBE2D3 PPRC1 FGF10 KIF2C RIPPLY2 ARRB1 MFSD2A TBX5 CD38 ADAM10 ELF3 PRKCD AXIN1 RHOA GPR4 EGLN1 TRAP1 BRAF GAL3ST1 SMAD5 HAX1 CACNA1C FMN2 FGF8 DKK3 RAF1 A2M PROC PDK1 EGR2 POU2F2 UQCC3 HDAC11 SOX2 KAT5 ARHGAP21 TYROBP TPM1 IL17F BEX2 CYRIB ANGPT2 DPH5 RAD21L1 GNA14 RBFOX1 COL4A3 MST1R FOXM1 LTA KAT2A SUCNR1 PORCN SMARCC1 OXT SOX11 SERPINB7 FAT1 SPHK2 TLR9 PTHLH RRAD WT1 TNFRSF1A TLN1 RPTOR SACK1A TRIB2 ALOX15 CD274 CEBPE NME1 HNRNPF PARP1 PCLAF FLT3 TBXT BMI1 MZF1 ADAM12 FANCC NFU1 ETV3 MBIP CDH3 TYK2 PKNOX2 PTPN11 BMAL1 USP50 PHB1 TOMM20 EPAS1 CTLA4 GSDMB ASAH1 MBD3 HK2 AREG PLG THBS1 MTLN SNRPB PPP1R1B FES LDB1 CGA GSN NKX2-1 HSD11B1 TAL1 FGF21 SP6 VSNL1 RUNX1 ARHGAP31 TNFAIP2 RUNX3 RGS20 NCF1 PTPN6 HOXD13 DDX19B CYP27B1 GFAP LPXN NCOA1 QKI NGEF GAB2 CYBA PNKD NOS2 S100B CLIC4 CAPN6 ATP6V1C2 SNX17 ARHGDIG PIK3CB IL18 WWTR1 SPZ1 CHMP2B ESR1 EIF2B5 NSF TRRAP SAV1 SLC52A1 BMPR1A EDN3 MAPK14 HDAC8 NBEAL2 KAT2B SELP CREB3L3 FTO COP1 ROCK2 CHUK SOD1 AHR CRYAB SATB1 TLR4 IFNL1 NFAT5 MBD2 CEBPB JAG2 MMP9 HSF2 SOD2 MYCBP2 ING2 CDKN1A CLDN1 GLUL IDO1 KLF15 MDM4 NEDD4 SASH1 PPP1R13L SURF1 KEAP1 EIF2S1 H2AX VCAN WIF1 SLC22A5 PRKDC IL10 TCF7L2 CTPS1 TSHZ3 LSP1 PRDM1 RALA SCUBE3 PLAA FN1 PDGFB CCBE1 SORL1 IHH USP1 SQSTM1 NR2E1 MSI2 SMARCA5 ADAM9 C3AR1 SBDS SSBP1 KLK6 SOCS1 IL1RN WFS1 MGAT1 DYRK1B GSE1 SPRED2 RXRA RAD51 CXCL8 LCP2 RNASE2 MGMT IL6R NFATC1 ANGPT1 EMP2 TREX1 RCE1 FAAH COLQ TFEC HOXB8 ESR2 CD40LG SIAH2 VNN1 CYP1A1 AGT HSF1 NLRP3 FASLG IFNE OTUB1 HOXD3 NTF3 TNFRSF8 RAC1 ZNF32 SENP3 DTX1 RRAS2 PNPLA2 PSMB11 USP8 FKRP BCOR MSX2 PHACTR1 CAB39L DLC1 MYOD1 HOXA10 ADIPOR1 TRAF6 CLPP CDKN1C SENP8 ST8SIA1 ARID2 RGS2 ZNF451 C5 NEIL2 F2 BCL6 ETS2 CASZ1 PRKCB FGF7 HOXD10 SHOX GDF15 SCGB3A2 STAT1 DLL1 KL ARID3A JUND AKT3 EZH2 RDH16 STAT3 CD47 SUZ12 ESRP1 EBF1 PIK3R1 NPFF STAT6 SNAI2 MYT1 NLRX1 KIT PHLPP2 POU2AF1 TGFB1 CCR8 GNAS ASXL2 KDM3B ZNF148 AKT2 APOE NOSTRIN THAP11 NOTCH2 EBI3 PRKCG PCYT1A PFN1 SMURF2 NSRP1 MUC1 IRS2 CCL5 ESRRA CNOT7 FOXA1 TRAF3 CTBP2 RAD21 SENP1 MCF2L MASTL PLAU ITGAM HDAC6 S1PR4 TGFA RELA IFITM3 NR3C2 APOA1 KRAS SERPINA3 MED1 BRD4 EIF2AK3 STK4 RHO SMYD1 RETNLB CLUH NR4A3 HSPB8 PLD1 EPHA2 ZGPAT KDR SRGAP1 IPMK ATM ILK JAG1 C3 NQO1 HIC1 MTUS1 HEMK2 SLC2A3 CDH13 ALK CCNE1 MTDH S100A4 COL18A1 REN SEMA7A VTN SMC1B VDR CDKN1B THRA CBFB EPO CD44 IL32 APOC3 DDR2 RAB4A GRK5 ISLR CASP8AP2 MBNL3 MYO6 POU5F1 SMO CNTNAP4 SFRP1 RNF5 CLEC1B CD36 HDAC5 PLAC8 FAS CSF1 ZBTB48 SMAD3 CAV1 MLXIPL RARA FBN1 RAI14 TRIM2 CYRIA MAP3K12 USP9X PDGFRB MAP2K4 TYRO3 NFE2L1 CA9 SKP2 ETV7 ROR2 DHX9 LCMT1 PRNP ITGB6 PTPRJ ONECUT1 DSP ICMT TRIM37 IGFBP1 KCNQ2 FERMT2 SETDB1 PF4 PTH SNRNP70 HEXIM1 CBX7 GNA15 MEOX2 ACOD1 FHL2 RELB TNFRSF11A TRPV4 KAT7 ETV1 EPHB4 POLR3G TAFAZZIN ANGPTL4 NCOA2 IL17A KITLG ADAMTS5 PDPK1 TFAP4 SLC45A2 SERPINE1 CXCL12 TGFB2 PROCR COL5A1 CHKB STX18 LAMB2 TEAD4 TFEB MITF LDHB MTO1 DDIT3 EXT1 FSHB ANTXR2 S100A6 ISG15 SETD1A DLL4 TRAF5 ATN1 PTCD1 OVOL2 ING1 MSTN JUNB DNAH8 BRMS1 TSLP PURA SPOCK2 ZNF335 AGAP2 HOXC6 STIP1 MAP3K5 SVIL C5AR1 AGER RPS6KB1 IFNW1 TAB1 MYO1B SF3B1 GMNN RNF187 BIRC5 KIF23 ERBB2 TGFB3 ARNT FOXO3 ZEB1 DKC1 THY1 PARK7 HGF ELL2 LASP1 MAPT REL EPOR LAMA4 PPP2R1A FBP1 BMP10 RC3H2 FBXW7 ABCB4 SP110 NFATC2 VAMP3 INHA MPRIP CLCN3 WNT5A NGF ATP2B2 NDRG3 SGPP2 GNAQ VEGFB VASP ADAR PTN AP3B1 RFX5 RANBP10 PRKD1 TMBIM1 CPT1B CERS4 NAE1 PIEZO1 MEX3A SPDEF YARS2 SHH HNRNPK NPHS2 FZD8 BTNL2 BNIP3L NRP1 WNT1 PPP5C USP3 MYOC CCR5 PPARGC1A CEBPD MELK BHLHE40 ITGA2 EGFR RPL10 APLP2 DYSF MGA LEPR BMP6 DGCR8 DNAJB6 SNCA HOXB5 SATB2 CDC42 ZFP36 PAK1 REST TRAF3IP2 PPM1B MYRF CDCP1 STRA8 STS IQGAP1 HRAS RIGI PRDX4 CSF1R STXBP1 CYP19A1 MFAP4 ENG BSCL2 PDX1 TNFRSF17 TMEM165 CD5 USP7 SOCS2 VBP1 UCP1 PBX1 FBXO32 HMG20A ID3 SMAD4 CCL20 PSMD10 ITCH PCBP2 BANF1 MCF2 GPS2 TSC22D3 FOXC2 CCAR2 GNG2 SAMM50 LYL1 BMP4 PAFAH1B1 RTN4 WDR82 CNGA2 ITGB8 SDC2 PHLDA1 MLH1 IL33 FRS2 ANXA1 SUMO2 RPS6 ADIPOR2 CRP ZNF652 SYK IGF2BP3 HNF1A PARP9 CCN2 NIBAN2 KLK10 SPIB NANOG CNR1 CCND1 SMAD1 GLI1 ZNF106 STUB1 HRG ALCAM CACYBP DSCAM AGTR1 TNFAIP8 MRAS SOX1 CYP2J2 LIN28B MEIS1 BSG ZFPM1 MYOF FGFR1 ACVRL1 CD9 IGSF11 PLK1 NKX2-3 GJA1 CTNNAL1 PTPN1 SKIL PPARGC1B RB1CC1 EHD1 STAG2 CLEC11A APP SGCA HNRNPA2B1 NQO2 PTGES SLC12A6 CREB1 SUB1 OSM VEGFA IGF1 ERG BDNF IFNA2 KDM4D OGT HIVEP1 NAB2 BCL2L1 ILF3 NEUROD1 DNAJC3 CSTB FEV TAF4 EEIG1 GPR34 PYCR1 SMARCA2 TLR7 PRKAA2 PAK2 LRP1 USF2 ATXN3 HTATIP2 BIRC3 BRCA1 SAR1B SRA1 PKM MUC16 EPM2A CDC7 AKR1B1 FSCN1 SUMO3 CEMIP SOAT1 SCN1A COX6A2 BACH1 ETV4 MAFA ACHE JUN CARD9 FKBP5 VHL LEF1 CNOT6 SF3A3 STK38L ROCK1 RNASEH2A DYNC1H1 CYGB NOTCH1 PTTG1 SOX9 PRKN ADORA2A EDN1 PSMD14 ABCB6 TFAM SDCBP CBX5 FSTL1 FEN1 TP63 GRM2 OLR1 PSEN2 SCGN RNMT SIRT1 PLCG2 CYSLTR1 MAPK11 MCU DNM1 PLAUR NCOR2 MTOR FGFR4 RC3H1 CITED2 TFRC BTK BANP ITIH1 SELPLG LTBR CTSS STARD5 RNF111 USP2 IFNG IRF9 TAGLN3 CDK19 SNX27 ALDH1A2 UCHL1 CCR1 CDH11 XDH SPRY1 OSCAR ASPM SP2 KLF11 TERT NOTCH4 MRGPRX3 NOG HNRNPL CXXC4 BARD1 HTR6 IFNK ATP2A2 HBEGF DPYSL2 ST8SIA2 ABL1 PPARG OMA1 POLR2A SIM1 FKBP10 HMGXB4 BRD2 ZHX2 NCSTN SIGLEC8 TRPS1 HMGB1 PRKAR1A BCLAF1 RBM4 PRKD3 IKBKB AKT1 DNMT3B ADM SPP1 PLA2R1 POU2F1 CANX SCAP KCNJ2 RFFL SEMA3D ELAVL1 ADCYAP1 HDAC3 CNTF RNF34 SLC30A3 TIMP4 MDM2 SIX2 MYC ZYX SIRT3 TRIM3 ATF6 UBR5 AQP4 TNFSF12 FOXO1 RBPJ GLI3 LIMS1 NRG1 CYBB ACOX1 GTF2IRD1 ID1 NOX4 TCF7 COL1A1 TUBB1 PRKG1 OSTM1 POLR2M RTN2 ITPR2 CLDN2 MCTS1 SPINT2 PTBP1 SSTR2 ZAP70 FGR MN1 DPP10 DGKZ IRF2 NR3C1 CDKN2B GAST MS4A1 ID2 NSUN6 WBP2 TGFBR1 MAT2B YBX1 STING1 LEP NFKB1 PTF1A FAM117B NR5A2 CCL11 ZMAT3 MYD88 DIRAS2 TLN2 SMAD2 CST5 RETN MAP2K7 EEF1A2 P2RY13 RUNX2 NUPR1 LOXL2 PGRMC2 HDAC1 BMP2 DMD CHD1L MAP3K8 GDF11 HNF1B RBM3 PRKAA1 F2R FBXO44 TET2 MYBL2 TIMP3 PIK3CA CHADL GNA12 LAMP2 PDGFA FOXG1 ARID1A THPO FMO3 HNF4A INSR GPR174 CAPN2 GFER CAPN3 ID4 BPIFB1 IL10RA IFNAR1 MACROH2A1 PAX3 CDX1 TNFAIP3 SIX1 CMTM3 IBSP YY1 LTBP1 VCP ATF2 INHBA ACE2 CDH1 PAX6 IL12B MOS CCL2 WASF1 CHI3L1 STAR ESRRG GBX2 PTK2 RBX1 CFHR3 PDCD10 MECP2 PGK1 MMP11 PIAS1 MSC STAT4 PRKCZ YTHDF2 RLIM LMNA S100A9 SPARC MAPK3 RICTOR NEDD9 FGF2 EPHB6 XBP1 STEAP3 NOCT MDK KLHL42 RBP4 HOXB13 SMAD6 IL3 HNRNPU GPR37L1 ZBTB7A ATG7 SMC1A SMPD3 NEUROG3 MDC1 DSCAML1 SALL4 EEF2K PGR CDK4 TNFSF11 RCOR1 ZNF746 COL6A1 PELP1 STAG3 HPX LIF DCN STK11 MET FLT3LG CFB PBX3 GAPDH VGLL4 PLAG1 CASR TRPA1 PRKCA TNRC6A FGF1 LILRB1 USP18 MYL2 MNT VIM SPRY2 PES1 TNFRSF1B NEUROG1 MAVS SMPD1 SAPCD2 TUBG1 SCGB1A1 SAR1A RASSF1 IGFBP5 EWSR1 SLC6A3 CDK6 TRIB1 RANBP9 CDX2 ADGRL2 IRF8 FOS HSPA9 SPNS2 ELOVL3 TP53 JMJD6 IDE ECSIT MALT1 BRD1 SMARCA4 ZEB2 ACLY NR0B2 CYP2C9 APLN INSIG1 PTEN TEAD3 CUL4B DCLK1 ETV6 TCF4 SERPINF1 GRIN3A FZR1 STAT5A CLEC4A RIPK2 IL7 ACKR1 NFKB2 ACO1 HOXB9 NR1H3 PLK4 IL5 KLF4 PSMD4 ZNF503 ZDHHC2 SLC2A1 KLF14 IL13 DACT1 UBQLN2 HTT S1PR2 JAK1 ZC3H12A SETD2 DDB1 TAF9 HEPH SIN3A TMPRSS4 AADAC NEK6 PRKCQ MAPK8 LDHA MKNK1 TNFSF14 ETS1 ANXA7 ARNT2 FANCD2 ATP2B4 IRF2BP2 RYR1 MIF DDR1 LACTB EOMES IL21 SS18 IL4 PRL JAM3 LCN2 PEX5 ITGA3 KLHL21 EP300 RAB3B IL1A BBS4 ROBO3 PML IRGM LLGL2 CD209 IMMT ATF4 IFNAR2 FGFR2 IL6 ABCC1 BID CCN5 GLB1 MMP1 SMARCB1 RELN NREP EIF4E SIX5 BCL2L11 CYP1A2 NR4A1 NFKBIB PLN DKK1 MFSD8 ACAT1 TEAD1 KDM3A ZFP36L2 RNASEH2B SNF8 LONP1 RXRB CNOT12 UBE3A SOCS3 CTSB SP1 ACTN4 NGLY1 SIAH1 GATA6 NAMPT TRIM33 ATF1 BMP7 ACTR2 GABPA MPO ITGAV TAF4B HECTD2 LCK KCNK2 FAM3B PPM1A SULF2 PFDN5 CCN4 AGO3 NDRG4 VDAC1 TRPV1 MSR1 SP3 SOX3 C1QA MTA3 LMO2 ATP8A2 LAMC3 ELOVL5 DOCK8 CD28 TLX3 SUPT16H E2F1 NME3 RHOB HIF3A PALMD SMAD7 NTRK2 ZBTB16 RBM20 LIMS2 TGFBR2 HIF1A BCL6B UPF2 OTX2 ISL1 GNB1 NFYA MECOM MAP3K14 GRIN1 SLC29A1 PNPT1 HOXA3 NRF1 CALR PRELP PIWIL4 IRF7 KLF10 MKNK2 MRTFB NET1 DHX36 CLPB KCNJ10 CX3CL1 IL11 SH3BP2 SAMSN1 CX3CR1 FGF18 PTP4A1 NGFR CR1L CEBPA IGBP1 PHF21A NCOA3 ITSN1 IRF4 IGFBP2 ATG5 CYP1B1 DTNA MIA RRP15 TGM2 PLAT MAPK1 SPHK1 IKZF3 PRAME KLF5 TUBB4A PRKAG3 HLX EGLN3 LAPTM4B TNF CXCR3 KRT5 PARPBP MYB DNMT3A MYCN NOTCH3 WNT3A CD24 EN2 ITGA5 E2F4 CALCA ZNF507 NPPC DAB2IP PTGER4 FOXF1 MAP2K1 RSL1D1 VEGFD CAT NSD2 KMT2D MAOA RBM17 IFNB1 JAK2 GATA1 MED30 EHMT1 UGCG RORC COPS4 RAC2 FOXO4 HNF4G PUM1 CCR2 MYOCD STX2 TNFRSF11B CXCR4 DVL3 IL1B CAMP SLC15A4 S100A8 NFIX AGTR2 EGF DAXX CTSG FOXC1 ZNF217 NPM1 CHD8 SHC1 ADIPOQ DLX1 MAGI1 DAG1 DIDO1 IL6ST ANO1 NOX1 TRIM24 CLOCK DDX5 SSTR3 TREM2 GAN HMGA1 CRTC3 STIM1 ITGA11 CCN1 LIN28A SOX4 HEY1 IGF2BP1 LARP1 TP73 ERBB4 GATA4 LOXL1 LGALS3 ROR1 IP6K2 STAT5B CSF2 IGF2 CLDN5 F3 SYVN1 PLK2 ACKR3 SNAI1 NRAS KLF6 KIF1B IL27 OSMR TLE3 CD3E SAFB TRAF2 METTL3 NFYB FST SFN SREBF1 SF3B4 LAMC2 MAP2K6 GFI1 PPP3CA PLA2G6 PRRX1 FASN CD81 DRD2 CYP2E1 FREM1 WNT4 CIRBP CHRM4 LDLR GPNMB ITGA6 GRN MRTFA TIMP1 ZBTB10 ABCD2 NOP58 TWF1 CHIT1 MAFB GNA13 DOHH NRG2 MTA1 ADAMTSL2 NRP2 NT5E TCF12 RRP1B PAF1 ALKBH5 RFXANK P2RY2 STK26 THBS4 CDK2AP1 PRPF19 PAX5 SFRP4 CIITA SRSF6 UBA1 NF1 CSF3R IGF1R B4GALNT1 FMR1 MEF2D CCL1 FLT1 RB1 TIA1 TH TBK1 CASP3 HSPB2 CREBBP MAPKAPK2 MBD4 CDKN2A PPOX AMBRA1 GCG MAP3K1 SRF FUS CTBP1 IL15 MMP7 MORC2 METTL1 ASCL1 ITGB1 IREB2 HOXA4 PIK3CG HSPA4 BDKRB2 ITGB3 CD2 APC AIP BCL2 SMARCE1 PHLPP1 TCF20 TCF3 VIP LPL LIPE ADAM17 EDNRA HDAC4
